Source: Rummagene, which extracts columns of genes from supplementary tables. Genes are given as human symbols even where the study used another organism, and not in the table's order.

Genes (5): RPS24 RPS25 RPS26 RPS27 RPS28
Column: 41467_2023_41652_MOESM4_ESM.xlsx-Fig7i-Stage; 41467_2023_41652_MOESM4_ESM.xlsx-Fig7j-Stage
Caption: Source Data

Paper: PMC10517946
